Gene lists read by software from the paper's tables and supplementary files (Rummagene). Names were converted to human gene symbols, whatever the organism studied; row order is not kept.

Genes (34): WASHC5, TSHZ3, ATE1, EPHA3, PTCH2, WWOX, CDKAL1, ZNF706, AATF, ANXA7, ARID1A, FHL2, TGFB2, IKZF2, AHR, CDH1, PRKCI, GATA3, DDB2, KRAS, HIPK3, TMPRSS2, CUL3, SEMA3E, TSC1, PABPC1, RAF1, IPO11, LRP1B, FGF3, BIRC3, TOP2A, FHIT, PDE4D
Column: 345_2022_4093_MOESM3_ESM.xlsx-mosaicism-Unnamed_0
Caption: Supplementary file3 (XLSX 91 KB)

Genes (20): HIPK3, FGF3, CDKAL1, FHIT, LRP1B, PDE4D, CDH1, GATA3, DDB2, IKZF2, PRKCI, ATE1, BIRC3, EPHA3, PABPC1, CUL3, ARID1A, AATF, WASHC5, IPO11
Column: 345_2022_4093_MOESM4_ESM.docx-0-GENES
Caption: Supplementary file4 (DOCX 30 KB)

Genes (9): RAF1, TMPRSS2, TSC1, TGFB2, ZNF706, TOP2A, WWOX, TSHZ3, SEMA3E
Column: 345_2022_4093_MOESM4_ESM.docx-1-GENES
Caption: Supplementary file4 (DOCX 30 KB)

Paper: PMC9287687
